Gene lists read by software from the paper's tables and supplementary files (Rummagene). Names were converted to human gene symbols, whatever the organism studied; row order is not kept.

Genes (36): AKAP9, ANK2, ATM, ATR, BAP1, CCT3, CREBBP, CTNNA1, EGFR, EP300, FBXO11, FIP1L1, LRP2, MRPS22, MTOR, NCOA3, NCOR1, NEDD4L, NOTCH1, PBRM1, PLCB1, PRKACB, PRKCA, PTEN, PTK2, RANBP2, RUNX1, SMARCA4, SNRNP40, SOS1, STAG2, TCF7L2, TP53, TRAPPC9, VHL, VWF
Column: 41598_2022_16657_MOESM2_ESM.xlsx-Table_S1-Table_S1_Detailed_information_of_36_candidate_genes_from_previous_studies
Caption: identify candidate drivers in the most comprehensive metadata set of ccRCC currently, which contained 6**1**  Supplementary Tables

Genes (7): ATM, BAP1, NCOA3, PBRM1, PTEN, TP53, VHL
Column: 41598_2022_16657_MOESM2_ESM.xlsx-Table_S3-Table_S3_Rankings_and_RAS_of_72_DM-DG_pairs; 41598_2022_16657_MOESM2_ESM.xlsx-Table_S4-Table_S4_Results_of_univariate_survival_analysis_between_DG_expression_in_patients_with_specific_DM_and_progression-free_survival
Caption: identify candidate drivers in the most comprehensive metadata set of ccRCC currently, which contained 6**1**  Supplementary Tables

Genes (69): AKT2, AKT3, APC, AR, ATP2A2, BMPR2, BRD2, BRD4, CAD, CAMKK1, CAPN1, CAPN3, CIT, CLCN7, CLK4, CSK, CTBP1, DNMT1, DNMT3A, DSP, EHMT2, EIF2A, EIF4G1, FASN, FLI1, FLT4, GAK, GBF1, GNAS, HIF1A, HIPK2, INCENP, ITPR3, KDM2A, LIG1, LIMK2, MAP4, MAP4K4, MAP4K5, MAPK14, MARK2, MELK, MINK1, NCOA2, NEK11, NFE2L2, NMT1, PAK4, PDE4A, PI4KB, PIK3CD, PLCB2, PML, POLD1, POLE, POLR2A, PRKDC, RB1, RORA, SEPSECS, SFPQ, SGK3, SGPL1, TNIK, TRIO, TYK2, UBR4, UTRN, ZAP70
Column: 41598_2022_16657_MOESM2_ESM.xlsx-Table_S3-Unnamed_1; 41598_2022_16657_MOESM2_ESM.xlsx-Table_S4-Unnamed_1
Caption: identify candidate drivers in the most comprehensive metadata set of ccRCC currently, which contained 6**1**  Supplementary Tables

Genes (18): AKT2, AKT3, AR, BRD2, BRD4, CSK, DNMT1, DNMT3A, EHMT2, FASN, FLT4, HIF1A, MAPK14, PAK4, PIK3CD, POLD1, POLE, PRKDC
Column: 41598_2022_16657_MOESM2_ESM.xlsx-Table_S6-Unnamed_1
Caption: identify candidate drivers in the most comprehensive metadata set of ccRCC currently, which contained 6**1**  Supplementary Tables

Paper: PMC9345903
